Paper: PMC8281254
Gene lists read by software from the paper's tables and supplementary files (Rummagene). Names were converted to human gene symbols, whatever the organism studied; row order is not kept.

Column: Table_5.XLSX-ALL_Genes-Genes_mRNA_miRNA_lncRNA_selected_for_model_construction
Caption: and two miRNAs were identified and further analyzed with a stepwise multivariate Cox regression (**Supplementary Table 5**)  Click here for additional data file
Genes (410): ABI3, ACAP1, ACP2, ACRBP, ADA2, ADAMDEC1, ADAP1, ADAP2, ADGRG5, AIF1, ALOX5, AOAH, AP1B1, APBB1IP, APOBEC3D, APOBEC3G, APOBEC3H, APOL1, APOL3, ARAP2, ARHGAP25, ARHGAP30, ARHGAP4, ARHGAP45, ARHGAP9, ARHGDIB, ARL11, ARPC1B, ARRB2, B2M, BATF, BEND4, BIN2, BTLA, C16orf54, C1QA, C1QB, C1QC, C1orf162, C3AR1, CALHM6, CARD11, CARD16, CARD9, CARMIL2, CASP1, CASP4, CCDC88B, CCL3, CCL4, CCL5, CCR2, CCR5, CD14, CD163, CD180, CD2, CD200R1, CD209, CD247, CD27, CD300A, CD300LF, CD33, CD37, CD38, CD3D, CD3E, CD3G, CD4, CD40LG, CD48, CD5, CD52, CD53, CD6, CD72, CD74, CD86, CD8A, CD8B, CD96, CEACAM21, CEBPB, CIITA, CLEC10A, CLEC17A, CLEC7A, CMTM7, CNDP2, CORO1A, CORO7, COTL1, CPVL, CSF1, CSF1R, CSF2RA, CSF2RB, CSK, CTSB, CTSC, CTSS, CTSW, CTSZ, CXCL16, CXCR3, CXCR6, CYBA, CYBB, CYTH4, CYTIP, DAB2, DEF6, DENND1C, DENND2D, DOCK2, DOCK8, DOK2, DOK3, DPEP2, DRAM2, EAF2, EBI3, EOMES, EPSTI1, ETV7, EVI2B, EYA1, FAM78A, FBN2, FBXO6, FCER1G, FCGR1A, FCGR3A, FCRL6, FERMT3, FGD2, FGD3, FGR, FLT3LG, FMNL1, FOLR2, FPR3, FUCA1, FYB1, GALM, GFI1, GIMAP1, GIMAP2, GIMAP4, GIMAP6, GIMAP7, GIMAP8, GMFG, GMIP, GNA15, GPR132, GPR171, GPR18, GPR65, GPSM3, GRB2, GZMA, GZMK, GZMM, HAVCR2, HCK, HCLS1, HCST, HK3, HLA-A, HLA-B, HLA-C, HLA-DMA, HLA-DMB, HLA-DOA, HLA-DPA1, HLA-DPB1, HLA-DQA1, HLA-DQB1, HLA-DRA, HLA-DRB1, HLA-E, HLA-F, HSH2D, ICAM3, ICOS, IGFLR1, IGSF6, IKBKE, IKZF1, IKZF3, IL10RA, IL12RB1, IL16, IL18, IL21R, IL2RB, IL2RG, IL32, IL4I1, INPP5D, IRF1, IRF4, IRF5, IRF7, IRF8, ISG20, ITGAL, ITGAM, ITGB2, ITGB7, ITK, JAK3, JAML, KCNAB2, KLHL6, KLRB1, LAIR1, LANCL3, LAP3, LAPTM5, LAT2, LCK, LCP1, LCP2, LGALS9, LILRB1, LILRB2, LILRB3, LILRB4, LIMD2, LRRC25, LST1, LTA, LY75, LY86, LYL1, LYN, MAP4K1, MARCHF1, MFNG, MILR1, MLKL, MPEG1, MS4A4A, MS4A6A, MYCN, MYD88, MYO1F, MYO1G, MYO7A, NAGK, NCF1, NCF2, NCF4, NCKAP1L, NCR3, NECAP2, NFAM1, NINJ1, NKG7, NLRC3, NLRC4, NLRP3, NPC2, NPL, NR1H3, NRROS, OAS2, OSTF1, P2RY10, P2RY13, P2RY6, PARVG, PCED1B, PDCD1, PDE6G, PIK3AP1, PIK3R5, PILRA, PIM2, PLA2G15, PLAAT4, PLCB2, PLEK, PLEKHO2, PRF1, PSD4, PSMB10, PSMB8, PSMB9, PSME2, PTAFR, PTGS2, PTPN6, PTPN7, PTPRC, PTPRJ, PYCARD, PYHIN1, RAB20, RAC2, RASAL3, RASGRP1, RASGRP4, RASSF4, RASSF5, RBM47, RENBP, RGS19, RHBDF2, RHOG, RHOH, RIPK3, RNASE6, RNASET2, RNF166, S1PR4, SAMHD1, SAMSN1, SASH3, SAT1, SCAMP2, SCIMP, SELPLG, SEMA4A, SEPTIN1, SERPINA1, SERPINB1, SH2D2A, SIGLEC1, SIGLEC10, SIGLEC14, SIGLEC7, SIGLEC9, SIPA1, SIRPB2, SIRPG, SIT1, SIX4, SKAP1, SLA, SLA2, SLAMF1, SLAMF6, SLAMF7, SLAMF8, SLC29A3, SLC7A7, SLCO2B1, SMAP2, SNAI3, SNX11, SNX20, SOWAHD, SP140, SPI1, SPN, SRGN, STAT4, STXBP2, SYK, SYNGR2, TAP2, TAPBP, TBC1D10C, TBX21, TBXAS1, TFEC, THEMIS, THEMIS2, TIGIT, TIPE2, TLR2, TLR8, TMC6, TMC8, TMEM106A, TMEM150B, TMEM156, TMEM86A, TNFRSF1B, TNFSF13B, TNFSF8, TRAF3IP3, TRAT1, TRPM2, TYMP, TYROBP, UBASH3A, UBD, UBE2L6, UCP2, UNC13D, UNC93B1, VAMP5, VAMP8, VAV1, VNN2, VSIG4, WAS, WDFY4, XCL1, XCL2, XCR1, ZAP70, ZBED2, ZBP1, ZNF385A

Column: Table_5.XLSX-uniCoxResult_Sig-Gene_id
Caption: and two miRNAs were identified and further analyzed with a stepwise multivariate Cox regression (**Supplementary Table 5**)  Click here for additional data file
Genes (61): ADA2, ADAP1, APBB1IP, APOBEC3D, APOL1, APOL3, ARHGAP45, B2M, CASP1, CD48, CNDP2, CSF2RB, CTSW, CXCR3, CXCR6, DOCK8, DOK3, ETV7, FCRL6, FGD3, FGR, FLT3LG, FMNL1, GIMAP1, GIMAP2, GIMAP7, GIMAP8, HLA-C, HLA-E, ICAM3, IKZF1, IL12RB1, IL18, IL2RB, IRF1, ITGB7, LAP3, LCP2, LY75, LYL1, MFNG, MYO1F, MYO1G, NINJ1, P2RY6, PLAAT4, PRF1, PSMB10, PSMB9, RASSF4, RIPK3, S1PR4, SAMHD1, SERPINB1, SIX4, SLC7A7, SYNGR2, TAPBP, TBX21, UBE2L6, UCP2
